Paper: PMC5759959
Gene lists read by software from the paper's tables and supplementary files (Rummagene). Names were converted to human gene symbols, whatever the organism studied; row order is not kept.

Column: v1.xml-Table_1-Nearest_Gene
Genes (15): PGA5, MYEF2, DDB1, MFSD12, CYB561A3, TMEM216, HERC2, TMEM138, CTXN2, SLC24A5, TKFC, VWCE, OCA2, HMG20B, SDHAF2
